Source: Rummagene, which extracts columns of genes from supplementary tables. Genes are given as human symbols even where the study used another organism, and not in the table's order.

Genes (133): AMH MMD2 PLA2G5 TMEM259 PRPF3 MRPL10 PROK2 SNX19 PIK3R5 IL1B DHX40 HPCAL1 DOT1L OSBPL7 CACNA1G ADAMTSL5 VAC14 FBRSL1 SRCIN1 CDH22 HINT2 ENGASE PDZRN3 FBN3 HPX MYO18A SREBF2 SH3GL3 EXOSC1 PSD ADAMTS14 TMEM94 BTF3L4 STK32C PLEKHH3 POP4 UBE2R2 EGR2 TMTC2 MAFF CRYBB1 FZD2 AIP ASTN2 SOX30 UBXN10 LMX1A PPIL4 CCR10 TSN PLA2G2A KY PIK3CD ANKZF1 NIFK ZNF423 ZDHHC16 RBFOX3 SRL FIBCD1 GLB1L PTGS1 TNRC18 TXNDC12 CFAP70 THG1L WWP2 PLA2G6 LRTM2 CORO7 ACVR1 SH2B2 LUZP1 SIX3 TRIM3 PRUNE1 DOCK3 THOP1 GPATCH8 USP19 TFIP11 CFDP1 PPIP5K1 NOB1 QRICH1 PITPNM1 CDC42SE1 LHPP PIGS FOXK1 PAAF1 DNAJA3 STX8 MLH3 TOP1 NDRG3 CSNK2A2 GINM1 ABCA5 SMC5 GLG1 HTR4 MAP2K6 VPREB3 WNT2B PTPRU STK16 NFE2L1 SF3A2 PHLDB1 NPR2 MSS51 WDR81 NQO1 CSMD2 UNC119 MMS19 GRM2 IGF2R FHL1 LAMB2 IL1RAP TPST2 CCL17 CTBP1 POU2AF1 ACYP1 TNRC6A FAM53B SLC51A PALM VMP1 NCOR2
Column: Data_Sheet_4.xlsx-VEP_0_05-SYMBOL
Caption: related genes. We identified 285 and 162 enriched pathways for BR and SW, respectively (**Supplementary Spreadsheet 4**)  Click here for additional data file

Genes (65): FLNB GIT1 INSRR COA3 CNTD1 DBNDD1 SLC45A3 DMAP1 ABLIM3 ACKR2 EFTUD2 NF2 STRIP1 AHCYL1 SNAPIN WNK4 GTF2IRD1 PKHD1 MOV10 LRRC45 ILF2 ARL6 DIP2C CLCN7 RHOC OAF CYP8B1 PPM1J POLR1E JADE2 PRDM16 FASN CASZ1 AGAP1 IL6R NMT1 IRF4 PRPF3 HS3ST4 SLC12A5 SMAD6 AKAP1 DRC5 CENPX CSRP1 POU2F3 ASPSCR1 RPRD2 PRCC ENO1 COL18A1 SH2D2A OBSCN DCAKD GRIN2C IGF2BP1 ZNF710 DAG1 NCAN MAB21L3 NIPSNAP1 AR ERI3 HAS3 PWWP2B
Column: Data_Sheet_4.xlsx-VEP_0_05-SYMBOL_1
Caption: related genes. We identified 285 and 162 enriched pathways for BR and SW, respectively (**Supplementary Spreadsheet 4**)  Click here for additional data file

Genes (11): TNRC18 LMX1A IRF4 CACNA1G LRTM2 UBE2R2 CTBP1 KY PDZRN3 RHOC VAC14
Column: fgene-11-508809.nxml--Gene_symbol
Caption: using the inputs as the Iset parameter in the MeDIPs package (Lienhard et al., 201**4**)  Descriptive statistics and gene annotations for ROI DMRs found (P ≤ 0.005) in BR and SW populations (S vs. C groups)LRTM2/NA–WNT11B/gga-mir-6658CTBP1LMX1AKYVAC14PDZRN3TNRC18CACNA1GADAMTSL5/THOP1UBE2R2IRF4CLCN7/NARHOCMOV10/PPM1JOPN1MSW

Paper: PMC7667380
